Source: Rummagene, which extracts columns of genes from supplementary tables. Genes are given as human symbols even where the study used another organism, and not in the table's order.

Genes (288): ABCF1 AHCY AIFM1 ALDOA AP2A2 ATAD3A ATP1A1 ATP5F1A ATP5F1B ATP5PO BOLA2 C1QBP CAD CAPRIN1 CAPZA1 CBS CCT2 CCT3 CCT4 CCT5 CCT6A CCT7 CCT8 CDC5L CERT1 CFL1 CKAP4 CKAP5 CLTC CNBP CRKL CSDE1 CSRP2 CSTB CTPS1 DARS1 DDOST DDX1 DDX17 DDX21 DDX47 DDX5 DDX55 DDX6 DHX15 DHX30 DHX9 DNPEP DRG1 DSP EEF1B2 EEF1D EEF1G EEF2 EIF2S1 EIF2S2 EIF3B EIF5B EIF6 ELAVL1 ENO1 ERP44 EXOSC10 EXOSC2 EXOSC4 FARSA FARSB FASN FLNA G3BP1 GAPDH GART GNL3 GRWD1 GSR GTPBP4 H1-10 H1-2 H4C1 HADHB HDAC6 HNRNPA2B1 HNRNPAB HNRNPD HNRNPF HNRNPH1 HNRNPK HNRNPM HNRNPU HNRNPUL1 HPRT1 HSP90AA1 HSP90AB1 HSPA4 HSPA4L HSPA5 HSPA8 HSPA9 HSPD1 HSPH1 IARS1 IGF2BP1 ILF2 ILF3 IMMT ISOC1 ITCH KARS1 KHSRP KIF2A KPNA2 LACTB LARP1 LARS1 LDHA LRRC59 LTF LUC7L2 MAP4 MCM3 MCM5 MIF MRPL22 MRPL38 MRPL43 MRPL46 MRTO4 MTDH MTREX MYBBP1A NACA NAP1L1 NEDD4 NEDD4L NONO NPM1 NSUN5 NUCLEOLIN NUDT21 PA2G4 PABPC1 PAICS PARK7 PARP1 PCBP1 PCMT1 PDCD6 PDIA6 PFDN2 PFN2 PGAM5 PHB1 PHB2 PHGDH PKM PLRG1 PLS3 PPIA PPP1CA PRDX1 PRDX2 PRDX3 PRDX4 PRKDC PRMT1 PRMT5 PSMA6 PTBP1 PTMA PUF60 RAB7A RACK1 RAN RARS1 RBM39 RCC2 RFC1 RFC4 RPL10 RPL10A RPL11 RPL12 RPL13 RPL14 RPL15 RPL18 RPL18A RPL19 RPL21 RPL22 RPL23 RPL23A RPL24 RPL26 RPL27 RPL27A RPL28 RPL3 RPL30 RPL32 RPL34 RPL35 RPL35A RPL36 RPL38 RPL4 RPL5 RPL6 RPL7 RPL7A RPL8 RPL9 RPLP2 RPN1 RPS11 RPS12 RPS13 RPS14 RPS15A RPS17 RPS18 RPS19 RPS2 RPS20 RPS23 RPS25 RPS28 RPS3 RPS3A RPS4X RPS5 RPS6 RPS7 RPS8 RPS9 RPSA RRBP1 RUVBL1 RUVBL2 SERBP1 SFPQ SFXN1 SKP1 SLC25A3 SLC25A5 SND1 SNRNP200 SNRPA1 SNRPD2 SNRPD3 SRP14 SRP72 SRP9 SRPK1 SRSF1 SRSF3 SRSF5 SRSF6 SSB STAU1 STRAP SYNCRIP TBL2 TCP1 TIMM8B TMPO TOP1 TRAPPC10 TRAPPC4 TRAPPC9 TRIM28 TUFM TXN UBA1 VCP VDAC1 VDAC2 VDAC3 WWP1 XRCC5 XRCC6 YBX1 YBX3 YWHAE YWHAQ YWHAZ ZC3HAV1 ZNF768
Column: ppat.1009824.s008.xlsx-SILAC_pUL21-gene_names
Caption: strongly enriched in the pUL21-GFP immunoprecipitation compared with a GFP control (Fig 1A and **S1 Data**)  Identification of putative pUL21 cellular interaction partners by quantitative mass spectrometry.SILAC ratios and statistical analysis of proteins quantified by affinity capture of GFP-tagged pUL21 and quantitated by mass spectrometry (IP-MS).(XLSX)  Click here for additional data file

Paper: PMC8389370
